Paper: PMC13141053
Gene lists read by software from the paper's tables and supplementary files (Rummagene). Names were converted to human gene symbols, whatever the organism studied; row order is not kept.

Column: mmc7.xlsx-Table_S6-Table_S6_Cell_type_annotation_markers_used_in_scRNA-seq_analysis
Genes (1382): ANTXR1 SOX4 LGALS9 C1QB MT-ND3 ADGRE5 SORBS2 SERPINH1 GCHFR CSTB SULF1 CXCL9 CENPU TFDP1 CCT5 DMKN CD86 SAA1 UQCRH AREG SPARCL1 JAG1 INSR MYCT1 PHGDH TGFBR2 VAMP5 CDH5 MEF2C TNFRSF17 WWTR1 GJD3 CRYAB FASN GM2A GUK1 FGFBP2 IDH2 CLDN4 CLEC2B CDH11 CTSB METRN CAV2 VAMP8 SOCS1 SLC25A52 RHAG PPIA ARPC2 CALML3 S100A2 MYH9 MAP4K4 VKORC1 CCL21 ERBB2 RPSA RHOA FN1 PLAU ARHGAP29 ESR1 RRM2 ID2 ZFAND5 GZMH JUNB ITGAV PALLD MAFB FABP7 CCND1 CENPW IRF1 TFAP2C RCAN1 LAMA4 POSTN SLC25A53 FKBP10 EPS8 ITGB5 PLP2 GPR65 RCN3 DOCK9 SLC39A6 CERCAM TSPAN12 FYN MOB1A ENO1 PDLIM7 CRTAP CD69 IL6ST LY86 ISG20 ECSCR RAB13 PRNP MALL HLA-A KRT7 CD22 HLA-DQB1 AQP1 RARRES1 MS4A1 GLUL PPP1R12A SEPTIN7 LAPTM4A CNN3 RPS23 PLAC9 RNASE12 CHMP1B RPL23 SLA XBP1 PSMB9 KLRC1 KRT15 FBXO2 CD84 CRISPLD2 CKB CTSC PABPC1 GIMAP4 UTRN SEC61G CALD1 RAC2 TMEM45A KRT19 IL2RG CXCL17 RPS19 LTB TUBB CLDN3 ADAMTS1 YBX3 BRI3 NPDC1 LSP1 EIF3L AGR3 TPI1 H2AJ LAMP1 SHC1 RSRP1 RHEX TIE1 LRRC75A OLR1 RAMP3 ATAD2 FCRL5 STK4 OLFML3 CCDC85B SOD3 THBS2 TXNIP CALML5 NPC2 HMGN2 H2AZ1 FOXP1 MGST1 RGS13 TPX2 YBX1 SLC2A3 CLSPN JUP PDZK1IP1 EFNA1 CD52 MT-ATP6 CHPF LSR TSPAN4 CCL3L1 PTMA TK1 CCNB2 HLA-DPA1 H4C3 ZFHX3 SEC11C KDELR2 RPL34 COXFA4L3 RPL23A RGCC SLC25A5 CD63 ANKH CD34 CALU PIM2 AKAP12 ARHGEF12 NSMCE1 PKM COL1A2 BTG1 PDLIM4 SELENOK C1S MDK RHEB LGALS12 POMP GMNN GUCY1A1 GJA4 LCP2 CMTM6 GIMAP7 APOD SOD2 GPNMB KRT8 PLEK MSRB3 RPL4 LIPA FDCSP PPP1R14A ESAM SOX18 SMC4 TTYH1 HEXB SLC7A7 KLF2 TMEM176B PLEC TRIM29 APLP2 RAB31 CRIP2 CD99 CR2 SPDEF DSG3 PCOLCE IFI44L GLRX ACTG2 XCL2 KLF6 HAVCR2 CYRIB AKR1B1 HLA-E RERGL OAZ2 PRRX1 SAT1 CTSH SDCBP IMPA2 PCNA FTL STARD10 LIMS1 ADIRF GNAQ CMIP CLIC4 STK24 CLTB SLC44A1 DUT TXNDC15 ACKR1 MMP7 NUAK1 PDGFRL CMTM3 SEPTIN11 DDX24 TPM2 HMOX1 RNASE6 SLC25A51 CD59 SPCS1 IFITM2 HLA-DPB1 CCNB1 HDAC7 HTRA3 RBP7 A2M PDGFA PLXDC2 FRZB DPYSL3 TPP1 PTTG1 CCL4L2 GMFG ADGRF5 DST ACTB RGS5 RB1 GINS2 RPS21 SEC14L1 RPS20 LCK UBE2T PICALM JAM2 COL5A1 ADAM12 EPCAM EGR1 NDRG1 AEBP1 VWA1 MMP14 CD14 FBLN2 FAM167B SH3BGRL3 FILIP1L TMSB10 BMP2K GNAI2 CTSK DSTN ABCA1 HMGB3 LHFPL6 CCDC80 EIF4EBP1 ARHGAP18 TPM4 QKI EZR NFKBIA ZEB2 MAP3K7CL GTSE1 TGFBI NCKAP1 CALM1 RPL3 LGALS1 PDK1 CTSW MFAP5 FBN1 RPS6 GSTO1 CDK4 YPEL5 ANO1 LGALS3BP SMIM22 LTC4S ADA2 ARID5B MT1X TSHZ2 CCL2 MAP1B ICAM2 SMCHD1 DUSP1 NECTIN2 EFNB2 GRN RPL37 COTL1 OLFML2A RNASE1 ARPC5 MIA ETS2 LDB2 PLPP1 WSB1 SERPINA1 UBE2S MIEN1 HECW2 RGS1 CHI3L2 TSTD1 LMO2 SFRP1 LIMA1 CPE ANKRD28 MT2A TINAGL1 FSTL1 RGS11 ITM2A TLE4 RAC1 TLN1 RNF213 CCN5 PIK3C2A FDPS CKAP4 RPS25 TMEM204 CRABP2 KLF5 CITED4 NID1 SPOCK1 RNASET2 CD79A PTPN7 NTRK2 TAGLN CD81 LSM4 HCFC1R1 IL1B SNX10 TOP2A CNN2 SCRG1 SFN ACTN1 AURKA CYP2E1 BASP1 ATP5MC3 HTRA1 ASPN CSF1R PECAM1 CRIP1 MYBL2 FOS MCTP1 HOPX HSPG2 MAGED2 ARGLU1 CALCRL REL CD3D CPVL LAPTM4B CDC37 GABRP FKBP11 CST3 S100A16 CCR1 DNAJC9 CXCL14 NCKAP1L PERP MMP23B ANXA11 THBS1 ANXA5 SAMHD1 SPRR2A GZMB RPL39L CENPX BGN CBR3 TGFB1I1 CTSD RPL35A TSPO EGLN3 MT1E MBNL1 CLDN7 SRP14 SPATS2L CXCR4 ITGA6 MNDA BCAM CILP NOTCH4 RPS12 SMIM14 C11orf96 RPS29 C12orf57 VCAN HLA-DMB CORO1C PDGFRA SPINT2 TCEAL4 KIT EHD2 LGALS3 SPARC CTSL PHLDA1 LYN KCNE4 PTPN12 RPS7 SGK1 NR2F2 TAGLN3 EBF1 HPGDS IFI30 PPP1R2 KDR APOLD1 COL11A1 TNFAIP3 ZFP36L2 SLCO2A1 KRT71 FGL2 EMP3 NCAPG2 ID3 ATP1B3 ENG ADD3 ITM2C EHD4 COL17A1 MGAT1 FXYD5 PFN1 TMEM176A COL6A2 SLC40A1 CD151 EFHD1 OBP2B PKP1 PCDH17 CALM2 HYAL2 ACTR2 SPCS2 PPA1 SYNPO2 HLA-DMA MXRA5 CXCL16 TENT5C VWF IRX2 KCTD12 RPS27A SWAP70 PPFIBP1 POLR2H RAMP2 TAX1BP3 LAGE3 ABL2 DDX51 PLAC8 LAD1 MAP3K13 BACE2 ITGA1 NKG7 TCIM TPSAB1 KRT81 UGDH TCEAL9 VWA5A CD7 CD9 PDGFRB RPL5 UBB SNCG LMNA DNAJB9 RND3 CAP1 NFIA CAVIN3 HDC ITGBL1 MARCKSL1 SERPINB6 PPDPF DAB2 MYL9 MMRN2 GNS DCN BHLHE41 ATP1B1 ACTA2 SLC25A6 VPREB3 RGS14 EDNRA SDF2L1 BCL2A1 IGF1 PODXL SEPTIN4 SDC2 SLPI CLEC11A SPI1 TCF4 TYMS LRP11 RHOG EPSTI1 DHFR ALOX5AP PHACTR1 FIBIN MFGE8 CXCL12 RPL39 COL6A1 CXCL8 HSPB1 CD8A CD4 CCL3 LAMC1 PTPRM S100A1 MMP11 PLXND1 CYYR1 CTNNB1 STK17B AKAP13 LITAF HLA-B LAMB3 CYBRD1 CST7 GUCY1B1 NASP CEBPD RBPJ CD163 CCL5 C1R CLDN1 LST1 COXFA4L2 SET MS4A6A CHI3L1 ASAH1 CYBA SPTBN1 ALDH2 KLRC2 S100A4 GJB2 FOXA1 CFLAR STOM FKBP1A IFI16 DLC1 COXFA4 ITGA2 AGR2 GGCT PLTP KRT23 GNG11 SQLE CD2 RAD21 CXCL2 CSTA BNIP3 ISG15 CENPM SDR16C5 C1orf162 MMP21 GADD45B PTPRE TBC1D9 TREM2 ERBB3 COL5A2 CD48 COL14A1 SCD HCST BMPR2 LAP3 SEMA3C MGST3 KRT14 RASSF4 RDX RPL6 APOBEC3G RHOH SERPINB5 IFITM1 CDCA3 TPSB2 RGS12 B2M MAGI1 NET1 DSE LAIR1 S1PR1 TUBB4B CYB5R3 GRAMD2B SYNM PLK2 FBLN1 KPNA2 CEMIP2 GLIPR1 ANXA13 G0S2 GRB2 HPGD P4HB DUSP23 ZNF331 CYBB TPT1 GARRE1 HNMT LUZP1 PIP NUSAP1 HLA-DQA1 CDKN1A PPIB PSMB3 FHL2 WIPF1 RHOC PNISR MLPH LCP1 ICAM1 SERPING1 ELF1 MUCL1 JAK1 CC2D1A COL15A1 CD53 GPR183 S100A6 EEF1B2 TJP1 TMEM106C CLEC14A LEPROT KLF4 SFRP2 CCND2 MAP3K20 HIGD1B NHERF1 GADD45A HMGB1 KRT16 SERPINE2 NEXN SELENOM HSPA1A CD247 TMEM123 CCN1 FCGRT NUPR1 PMEPA1 CYB5A EFEMP2 S100A8 GIPC1 KRT17 ADAM15 ACAP1 HSP90B1 NOP53 ICAM4 CPA3 RGS16 HERPUD1 APOE PIK3R1 EID1 THSD7A RARRES2 TACC1 ARL6IP1 SBSN MCM7 WDR45B SIVA1 STC2 RPS4X ARHGDIB SP100 ATP6V1B2 LYPD3 TNC CD74 SCGB2A2 LOXL1 ARL4A SPCS3 S100A11 PYCARD LEPROTL1 WFDC2 COL6A3 ITGB1 STING1 ANXA1 LMO4 PHLDA2 MT1M APP IGFBP7 KRT5 HEG1 DUSP2 ISLR PLPP3 MYCBP2 KRT18 RPL11 IFI27 ZEB1 POU2AF1 RPS3 AIF1 TMEM255B MFAP4 ID4 CKS1B FOSB PITX1 LUC7L3 GOLIM4 STAB1 TNFRSF1A MSR1 BEX3 RNF130 COX4I2 CORO1A PCOLCE2 KLRB1 TAGLN2 SLC18A2 CD37 AKR1B10 FCER1G MAL2 PSME1 ZBTB20 CCDC88A FABP4 CEBPB FABP5 NRP1 ECRG4 IL4I1 MAST4 MFSD1 DYNC2I2 PRF1 JAG2 SULF2 HES1 APOC1 CLDN5 DERL3 CAVIN1 TRPS1 COL8A1 RPL7 CRIM1 OAZ1 ANXA2 MEF2A MYLK TGM2 CKLF FLNA CENPF PSME2 PMP22 RPL27 ITM2B LOX VCL MS4A7 PFDN2 SMAP2 CLIC1 IL32 CD83 PRSS23 HIF1A MX1 DEPP1 NRP2 GATA2 ELF3 TPM1 SEPTIN6 SRSF7 STMN1 RPL26 TM4SF18 NUDT5 TYMP CTSZ ADCY4 PTPRC CXADR TYROBP PLS3 NOTCH3 RRBP1 DNAJB1 PLAUR SCPEP1 NECTIN4 DNAJA1 CTHRC1 LAMB1 PODN IFNGR1 CYTIP MGST2 LGMN MIF EFHD2 SNRPD1 SPP1 IRAG1 CARHSP1 ITGA5 IGFBP3 RPL21 DPT ATP6V0B COL12A1 IGFBP5 XPNPEP2 LDHA CD3G IFT25 SNORC HLA-DRB5 ELL2 KANK2 COL4A2 LTBP2 ACTN4 RAB32 JPT1 CD44 GSTP1 RPLP0 PPP1R12B HILPDA MZB1 S100A13 CAV1 NUCKS1 ALOX5 LUM PPIC CCDC50 COL4A1 IFITM3 BNIP3L RPL37A CCL4 GNB4 GSTM3 VEGFA CTSS PLD3 SCGB1D2 EMILIN1 FAU SDC4 CYP1B1 IFNGR2 POU2F2 SPON2 SSPN PPP1R15A LMCD1 TNFSF13B TSC22D3 MACF1 ENTPD1 UBE2C BIRC3 PRDX2 RPL38 TEX30 KLRD1 H2AZ2 SDC1 ADGRL4 ERLEC1 PGK1 AR USP1 MMP2 GNLY SKAP2 LRP1 TM4SF1 TUBA1C IGFBP4 SFRP4 TUBB1 COL1A1 ROBO4 DIPK2B PNP SYT8 MTUS1 MIMS2 NR4A2 MAOB PLIN2 RUNX3 IFNG LPAR6 EPAS1 FYB1 COX7A1 LAPTM5 MKI67 C3 PTP4A3 LYZ ADAMTS9 PLLP ZFP36 SLC12A2 POLR3G PTPN22 HLA-DRB1 IGSF6 SLC1A3 FNDC1 ASF1B CD24 STAT1 RNASE11 GBP1 TBX2 CLK1 VCAM1 ELK3 LGALS13 XAF1 C1QA SYNPO DSP MS4A4A CD3E PLN RPLP1 SLCO2B1 LCN2 SLC25A37 EGFL7 RAI14 IER2 UPP1 KRT10 PLEKHO1 GJA1 DPYSL2 TSC22D1 GAS6 LIMD2 RGS2 GZMA LBH PCLAF NOTCH1 PTTG1IP FLT1 ANP32B MFAP2 IRF8 S100A9 RPL9 STK17A SH3BP5 C1QC LY96 CELF2 TCEAL3 CD96 TFAP2A ELOVL5 SRGN HES4 NBL1 JUN GZMK SP110 PDLIM2 ANKRD12 BCL11A TPPP3 PTK2 AP1S2 NCF2 GGH LILRB4 RPS17 DDX5 GPRC5A TMSB4X ROCK1 PLEKHA1 MUC1 RAP2B MYL6 THY1 FSCN1 EVL ACVRL1 ARRB2 RBPMS CFD SLC11A1 TUBA1B PHACTR2 BIRC5 SSR3 FBXO32 SH3PXD2A TFF3 ZG16B PLSCR1 PTPRB EMCN RAB11FIP1 MXRA8 DEGS2 GASK1B PALMD SEC31A MYH11 PDLIM5 NDRG2 CD93 IER3 MCAM CLEC2D POLR2F SELENOS MT1G LSM5 RPL30 CLEC12A CDH3 TNS1 TIMP3 TIMP1 ANGPTL2 EEF1A1 IFI27L2 SLIT3 PAM PGF SEL1L FGFR1 MT-ND2 H3-3B MYL12A THBD PBX1 FCGR1A HNRNPA1 PSAP RPL36AL DKK3 VIM CLU CDKN2A EVI2B DEK ITGB2 SLC16A3 KRT72 SERPINF1 SELL GAPDH SPTAN1 HCLS1 MAD2L1 COMP CCN2 RASGEF1B CDC20 TSEN34 XCL1 TIMP2 GSN COL18A1 TACSTD2 LPP EMP2 COL10A1 NHERF2 OSTC RPS24 RGS21 RNF19A HLA-DRA HELLS MS4A2 RNF13 PPT1 SRSF9 CA12 CSRP1 FAP PXDN ETS1 SSR4 UQCRQ KRT6A SAA2 MANF PTN CTNNA1 CLEC7A CREM S100A14 FNIP2 CD79B MGP MSN GJC1 COX6C CFH PPP2R5C HLA-C DUSP6 IGFBP6 IVNS1ABP PLVAP PARP14 DUSP4 CREG1 ZNF683 UACA VDAC2 C1orf54 MARCKS RANBP1 ERO1A MRC2 IL7R CISD3 S100P ZWINT RHOV SAMSN1 APLNR GPSM3 PSMB8 FCGR2A PRCP SNRPG TFF1 GATA3 FKBP9 TSPAN13 MYC KTN1 FCGR3A SPRY1 SLC2A1 EFCAB14 INHBA FPR3 CDKN3 FXYD3 RHOB TRIOBP CKS2 C3AR1 HSPA1B S100A10 UNC93B1 IRF6 JCHAIN CD38 FKBP2 ALDH7A1 NUDT4 SOCS3 ACP5 IRX3 ECE1 LY6D TNFAIP6 FTH1 SOX9 YWHAH DRC4 PRDX4 KRT6B KIAA1217 CSRP2 DUSP11 BANK1 ADAP2 NAMPT PTPRG ANKRD30A HMGB2 CD68 AZGP1 PDLIM1 SUMO2 NNMT CAPG SF1 GAS1 SELENOW NEDD9 PLAAT4 COL3A1 FNDC3B RPS27 IFI6 CDK1 DDIT4 NFIB DUSP12 TNFRSF12A ACSL4 MCM3 ID1 AXL EMP1 IL33R

Column: mmc7.xlsx-Table_S6-Unnamed_7
Genes (1345): FCGR1A TOP2A CYTIP PABPC1 APP UACA THBD GARRE1 PIK3R1 GZMB SOX9 CXCL9 EEF1A1 ADD3 DUSP23 SORBS2 CYBRD1 SEPTIN6 LUZP1 SDF2L1 CBR3 EGLN3 SYNPO SCD SLC25A6 PHGDH ARHGAP29 KDELR2 IER2 PLAAT4 DNAJA1 IRX3 CTSC SELENOS HNMT IFI30 COL4A1 SGK1 TUBB4B AGR2 RPL26 TLN1 LRP1 PSAP DDIT4 LAMC1 SDCBP GNS IGFBP3 FNDC3B ISLR CALM2 CD81 FKBP11 EGFL7 ETS2 CPA3 JUNB XCL2 RPS20 ADAMTS9 PIK3C2A FGFBP2 FKBP1A KRT5 LAP3 HCLS1 STAT1 GCHFR CENPF H2AZ1 ATP6V1F ICAM2 S100A2 RAB13 GNAI2 MDK MOB1A CD93 IL2RG NECTIN2 VMP1 SFN ISG15 CLIC4 SLC12A2 COX6C NUDT4 ZFHX3 ALOX5AP CD48 PTP4A3 LDHA RPS25 ADAM15 TGFBI EFHD2 CRTAP PPT1 PDLIM5 CALML5 ALOX5 ETS1 ANKH TM4SF18 C1QB RNASET2 FIBIN TFAP2A DYNC2I2 ANKRD28 CLDN4 RUNX3 TMEM176B FCGR3A PLXDC2 ALDH2 MUC1 TJP1 FBN1 HLA-DQB1 GMNN BCL11A MYCBP2 HLA-DPA1 PLXND1 APOLD1 MS4A2 TMEM123 HLA-E PRDX2 DSP CENPW NET1 NTRK2 FDPS APLNR MX1 DDX24 SMIM22 VAMP8 GUCY1A1 SHC1 TRIOBP CD59 VEGFA LILRB4 ERBB3 CLDN5 PPP1R15A CHI3L1 GJA1 RHOB DSG3 SLC2A3 CDCA3 FILIP1L CLDN7 MYH11 ARL6IP1 PLEKHO1 GABRP CTSW ITGB5 ARPC5 PPP1R12A LST1 GNB4 KPNA2 HLA-DRB5 SPP1 RAMP3 RPL34 RPS12 PECAM1 HMOX1 BTG1 RPLP1 HELLS ACTG2 DNAJB1 SYT8 LCP2 NUAK1 CD74 KRT23 PPDPF SEL1L IRX2 RPL6 RPL30 DEPP1 CD79B MFAP5 TCF4 IGFBP5 ANKRD30A NID1 RPS27 KRT10 PDGFA MT1M DOCK9 SERPINB6 MAGED2 TRIM29 SERPINA1 MCM3 GLUL MFAP4 CMTM3 RPL38 RPL39L LAMB3 MNDA SKAP2 CALU MFGE8 DEK LCP1 TCIM VCL ITGB2 CD24 SDC1 POSTN FLT1 SDC4 CKAP4 PTTG1 ELOVL5 MKI67 LSP1 GGCT HMGB1 KIT HES1 SPTAN1 CTSB COMP CD79A MMP11 MYLK FGFR1 PLK2 EVL GIMAP4 C1QA BRI3 KRT6A CAV1 TPT1 DSTN SLC16A3 RAB31 S100A14 GJC1 ACTN1 MZB1 ACKR1 CCDC80 HEG1 LAPTM4B IL32 LMO2 LSM4 RNASE1 AKAP12 SBSN CSF1R ACTB CCDC85B MS4A7 FAP CORO1A SRGN MGP ROBO4 DHFR NOTCH3 CA12 AXL STK17B HILPDA PTN CD163 LAMA4 HLA-DQA1 MALL BASP1 ZG16B EPSTI1 RNF13 KTN1 PSME2 C12orf57 CD68 CCN2 AR MCTP1 S100A9 APLP2 MFSD1 EMP2 KRT15 AKAP13 GLIPR1 CXCL16 CCN1 EPCAM BMPR2 UBE2C BNIP3L MT1E ELF3 RANBP1 TPSB2 LSR MIMS2 SOD2 CDK4 MS4A4A MYC FCGR2A IVNS1ABP ICAM1 STAB1 DMKN PIM2 ACVRL1 CDC37 LIMD2 BEX3 COL15A1 PLEKHA1 PCDH17 PDZK1IP1 ZNF683 CYB5A PTPN22 DDX5 JCHAIN PFDN2 MSRB3 NEXN CD4 FOSB PLP2 CXCL8 TPPP3 CYP1B1 SH3BGRL3 USP1 B2M NNMT RPS3 LEPROT COL6A1 OSTC MIF PHLDA1 ENTPD1 CPE EBF1 JAG1 PLVAP SLIT3 ARRB2 CCL5 CRABP2 CCN5 H2AZ2 TRPS1 SERPINE2 CSTA TIMP2 COL12A1 UGDH TREM2 TMSB4X SERPINH1 CMIP CD53 S100A10 CCNB2 SEC11C HAVCR2 MSN CXCL14 PXDN FTL AQP1 KLRC2 SPARCL1 HEXB ITGAV SDC2 SWAP70 YBX3 SNX10 IFNG CTHRC1 PFN1 RPL4 CXCL12 CRIP2 IRAG1 LMNA NR4A2 LTBP2 GLRX IFI6 HERPUD1 PLEK MFAP2 CHMP1B COXFA4L3 HLA-C CCL2 HLA-DMA LGALS9 TSC22D1 LGALS3BP LAD1 NDRG2 PNISR S100A8 LITAF GUK1 PARP14 APOE PDGFRB PPP1R2 HLA-DRB1 CD84 PLAUR PIP BGN SLCO2A1 MIA ADGRF5 PSMB8 KLF2 PSMB9 CD63 LAPTM4A PALMD FTH1 S100A4 SLC2A1 NOTCH1 TSC22D3 RPL37 ADGRL4 SNORC SPATS2L SLA GRAMD2B CD96 CNN3 RAB32 MYH9 COL5A2 ATP1B1 LGALS1 PLIN2 TMEM255B NSMCE1 SRP14 DUSP6 HES4 ATP6V1B2 CDH11 CTNNA1 EMILIN1 FPR3 RPS7 ECRG4 ITGA1 GSN JUN TTYH1 FBXO2 SIVA1 ZBTB20 QKI GGH C1S ARGLU1 CRIM1 COL5A1 DEGS2 KLRB1 DUSP2 PNP HLA-DMB CEBPD PSME1 EIF4EBP1 NRP2 RPL9 WSB1 RGCC PPA1 POU2F2 RPL21 GJB2 FOXA1 LGALS3 COXFA4 TCEAL9 CMTM6 CST3 GINS2 PPIA IRF1 BCAM GAS6 PHLDA2 ASAH1 SEPTIN11 TPM1 COTL1 SPON2 CKS1B H3-3B SEC31A CRYAB PPIC VCAM1 IFI16 SFRP2 ACTN4 SPDEF MS4A1 RHEB MGST3 SSR3 APOD RASSF4 HLA-DPB1 PDGFRL RPL5 IER3 ERO1A LDB2 KRT8 KRT7 PLS3 BHLHE41 TGFBR2 MAP4K4 DIPK2B PLEC LBH NFIB S100P THBS2 KRT6B SNRPG TNFAIP3 HSPB1 FCRL5 SAT1 NPDC1 ELL2 PRSS23 NFKBIA PCOLCE VCAN CTSH PHACTR1 TNFRSF1A GBP1 MACF1 PITX1 BCL2A1 GZMH DST ABCA1 MMP2 GNLY CRISPLD2 ASF1B KRT19 RPLP0 RHOH KRT18 PPP2R5C DKK3 FN1 EZR MT-ATP6 TFDP1 ARID5B RNF19A EIF3L MAP1B SERPING1 PTTG1IP C1orf54 TSPAN4 SAA1 TFF1 PBX1 EEF1B2 LUM CD99 CDH3 PLN HMGB2 RCN3 MCM7 ZWINT POMP RPS24 VKORC1 HPGD ADCY4 SOCS3 HPGDS VWA5A RPL39 ROCK1 PLAC9 CCL3 GSTO1 CD8A ZFP36L2 ESAM SYNM CENPU MAP3K20 FNIP2 FABP7 ARHGAP18 CALCRL ID3 MS4A6A H4C3 FNDC1 STK4 CD3E LY86 HLA-DRA ITGB1 SSPN SLC25A5 CTNNB1 CYRIB HSPG2 DNAJB9 CCT5 IGFBP6 OAZ2 ECE1 KRT16 FLNA PGF SEC61G RNF213 LYZ RPS6 GSTP1 ITM2B ALDH7A1 KRT17 CD86 GNAQ SMC4 MRC2 MAL2 FGL2 RGS2 PPFIBP1 CLDN3 RCAN1 GOLIM4 CD52 NPC2 AP1S2 G0S2 PLSCR1 NCKAP1 SCPEP1 ADGRE5 WDR45B CKLF ITGA6 CDH5 FABP5 FYB1 THBS1 LCN2 SERPINB5 FOXP1 UBB MAD2L1 NFIA NHERF1 CD3D PODXL CSRP2 LPP EFEMP2 RPL27 MAP3K13 TXNIP IRF8 RPL37A RBPMS JAK1 RAC2 CYBA ABL2 DUSP1 CCL4 SAMHD1 TNC MYBL2 CDKN2A VPREB3 CCDC88A ZEB1 LHFPL6 LIMA1 RGS1 FABP4 ARHGDIB CLU JAG2 COL18A1 RGS13 SLC18A2 TINAGL1 DLC1 RPS4X RGS16 RPS19 PDLIM4 CD37 CKB ANO1 ANKRD12 SELENOM TSEN34 RDX PTPRB HDAC7 WWTR1 SLC25A37 SSR4 EVI2B TPP1 AKR1B1 PLPP1 MCAM JAM2 HECW2 COX4I2 GZMK MAST4 SULF2 ARL4A IGFBP7 SNCG CYB5R3 BIRC5 CYBB PKM SEPTIN4 IFNGR2 S100A1 LRRC75A CD38 TAGLN ITGA2 CFLAR LUC7L3 ZFP36 FXYD3 TK1 SP110 STMN1 SAMSN1 SUMO2 ID1 TNFSF13B CDC20 SRSF9 IFITM2 RNASE6 DSE HOPX COX7A1 CAPG RHOG RB1 ZNF331 ESR1 TMEM204 SEPTIN7 MARCKSL1 A2M SNRPD1 CEMIP2 IL4I1 BACE2 CCDC50 SDR16C5 HLA-A CAVIN1 CXCL2 FKBP9 PLD3 CAV2 METRN MAFB CD2 CDK1 SCRG1 CCNB1 RPL23A CENPM ELF1 RHEX PLPP3 SMIM14 CARHSP1 STK17A GIPC1 CTSS SLCO2B1 TSPAN13 EMP1 CPVL MUCL1 LAPTM5 SRSF7 MMRN2 HMGN2 SOX4 GJA4 OBP2B CREG1 SQLE TBX2 KLRD1 MGST1 CLTB FCGRT PRNP TLE4 RAB11FIP1 GPRC5A NOP53 LMCD1 CHPF CD7 ITGA5 FXYD5 ANGPTL2 SF1 FHL2 VWF CLDN1 MAP3K7CL CD34 PGK1 POLR2F ATAD2 ADA2 CSTB IGSF6 MLPH TSPO TNFRSF17 TPSAB1 ENG CISD3 CAP1 EPAS1 GPR65 C3AR1 RPS17 IFI44L LY6D TIE1 MT1X LOXL1 PDGFRA CXADR MANF SPCS3 UTRN MXRA8 GMFG DNAJC9 CALM1 IDH2 TGM2 JPT1 FBLN1 NASP CCND1 RPL3 MYCT1 LSM5 PTK2 SPCS1 RPL36AL SOX18 BMP2K MXRA5 P4HB RSRP1 TFAP2C SET CILP PPIB IL7R COL6A3 PODN SFRP1 EPS8 VWA1 LIMS1 SP100 LTB HDC COL8A1 LOX ACSL4 SPARC PRCP COL11A1 ADAMTS1 ZEB2 CLEC2B GATA2 TUBA1B XCL1 C11orf96 RAMP2 OLFML3 ITGBL1 YWHAH APOC1 NRP1 PLTP NCF2 TGFB1I1 RBPJ CD151 EDNRA JUP MMP7 ISG20 S1PR1 CLEC7A TAX1BP3 XAF1 COL4A2 ATP6V0B RHOC LGMN RPSA RPL35A APOBEC3G CREM ANTXR1 RARRES1 CLEC14A IL33R RARRES2 AZGP1 TMSB10 LCK TSTD1 PYCARD NECTIN4 AIF1 CC2D1A VIM GASK1B GADD45B ACP5 BANK1 FSCN1 MIEN1 SELENOW CDKN3 COL3A1 FSTL1 KLF5 HTRA3 OLR1 TEX30 PPP1R14A PRF1 CLIC1 LYPD3 LYN STING1 CYYR1 PLAC8 S100A11 SAA2 CLSPN TPX2 SULF1 ID2 CFH LMO4 SPI1 CORO1C RPL23 PTPRC CCR1 MMP14 LPAR6 RPL11 PLAU AEBP1 TPM2 STK24 SYNPO2 LEPROTL1 UBE2T HSP90B1 ASPN NUCKS1 NOTCH4 PAM RND3 HYAL2 IFITM3 IFI27L2 COL1A1 LTC4S CD83 KCTD12 ATP5MC3 ACTA2 PTPRG CAVIN3 ARPC2 GRN CITED4 LAMB1 MYL9 NBL1 TIMP3 HMGB3 PALLD SLC39A6 ITM2A CCL4L2 RBP7 RAD21 TACSTD2 DUSP4 ACAP1 NDRG1 MT-ND3 RGS5 COL1A2 CCND2 MGST2 RGS10 CELF2 CLK1 CTSD GAPDH WIPF1 MAOB IL6ST TIMP1 POLR2H FOS UQCRH TNFRSF12A EFHD1 CLEC2D KRT14 NKG7 TPM4 FBXO32 HIF1A HLA-B HNRNPA1 PCLAF RERGL CALML3 FASN GPSM3 HCST FDCSP MSR1 AURKA RNF130 MEF2C LIPA FBLN2 CD3G TBC1D9 FKBP10 C1QC MT1G CD44 THSD7A LY96 C1orf162 ADAM12 CD9 BIRC3 SELL ACTR2 GAS1 COL6A2 FYN GNG11 HCFC1R1 PTPN7 SCGB1D2 CXCR4 STOM ANXA5 GSTM3 PDLIM2 CST7 IRF6 MYL6 THY1 MARCKS CHI3L2 MTUS1 IFT25 KLF4 PICALM MBNL1 ITM2C RPS21 CXCL17 CD247 UPP1 SLC11A1 STC2 S100A13 TCEAL3 CERCAM NEDD9 EHD2 OAZ1 EFNA1 DAB2 EGR1 IMPA2 MT2A GPNMB SCGB2A2 UNC93B1 GZMA NR2F2 DPYSL3 ERLEC1 GATA3 CTSK SLC44A1 TAGLN2 EFCAB14 HSPA1B OLFML2A DPT KDR SMCHD1 PTPN12 SOD3 TUBA1C FKBP2 C3 ENO1 ADAP2 S100A16 WFDC2 AREG BNIP3 CKS2 IGF1 TCEAL4 SLC7A7 ZFAND5 ANXA2 DERL3 PKP1 DUT TSHZ2 IFNGR1 RPS23 INHBA ANP32B ATP1B3 COXFA4L2 IL1B EFNB2 TMEM106C TYMS YBX1 NHERF2 PDLIM7 CEBPB YPEL5 GPR183 PSMB3 SERPINF1 TUBB KCNE4 MAGI1 PMP22 MGAT1 GADD45A NUPR1 IFI27 CENPX KLRC1 RPS27A RPS29 PCNA CSRP1 SPCS2 TXNDC15 RAC1 HSPA1A EMP3 FAU SPRR2A KLF6 CD14 CFD ADIRF GTSE1 TMEM45A ERBB2 PRRX1 TFF3 S100A6 PDK1 EID1 MYL12A TACC1 TENT5C C1R PDLIM1 INSR SOCS1 SELENOK GM2A RAI14 CRIP1 VDAC2 DCN VAMP5 SPINT2 SEMA3C IFITM1 LAGE3 FAM167B KIAA1217 PMEPA1 RPL7 MT-ND2 CCL3L1 MEF2A GIMAP7 SPTBN1 EMCN SFRP4 SH3PXD2A RHOA SEC14L1 RASGEF1B ANXA1 RAP2B LAIR1 H2AJ DPYSL2 HTRA1 HIGD1B SMAP2 AGR3 PERP SPOCK1 REL COL17A1 UBE2S NCKAP1L RHOV IGFBP4 CLEC11A SPRY1 CD69 TMEM176A SLC40A1 TNS1 CDKN1A POU2AF1 EHD4 PTMA RRBP1 COL10A1 ARHGEF12 FRZB ELK3 CTSZ RRM2 TYROBP ECSCR CALD1 PPP1R12B LAMP1 GRB2 NAMPT CNN2 FCER1G COL14A1 ID4 KANK2 TYMP XBP1 NUDT5 GUCY1B1 SLPI PTPRE SLC1A3 UQCRQ SH3BP5 PTPRM TM4SF1 TPI1 CTSL PHACTR2 STARD10 PRDX4 TNFAIP6 NUSAP1
